Paper: PMC10889124
Gene lists read by software from the paper's tables and supplementary files (Rummagene). Names were converted to human gene symbols, whatever the organism studied; row order is not kept.

Column: Table_1.xlsx-S1-Table-S1_395_genes_in_the_RNA_immune-oncology_panel
Genes (398): PDCD1, CXCR6, IFIT3, BCL6, ICOSLG, ZEB1, HLA-E, STAT3, HLA-DRB1, CCL5, CCR1, EBI3, FASLG, TLR9, CD79B, KIR2DL1, MAGEA10, PRDM1, CX3CL1, CIMAP2, CORO1A, GPR18, IL4, GZMB, PTPN6, CXCL13, PTEN, CTSS, CCR2, TAGAP, CCL2, CXCR2, SSX2, FCGR3B, CDKN3, NECTIN2, ARG1, CD68, CD247, KIR2DL2, GZMK, VTCN1, OAS3, RORC, PECAM1, LYZ, FCER1G, KRT5, CCL17, GNLY, LILRB2, EFNA4, IL12B, LAG3, CD3E, CD226, CBLB, SRGN, CD37, RPS6, NCR3, FCRLA, NFATC1, CD3G, GAGE10, NFKBIA, MKI67, CMKLR1, CD3D, HLA-DPA1, SAMHD1, SNAI1, C1QA, CD48, MPO, ALOX15B, VSIR, POU2AF1, IDO1, MAGEA12, CXCL10, ICOS, IL17A, HAVCR2, FUT4, C1QB, HLA-A, KLRK1, PIK3CD, MADCAM1, POLR2A, CD38, KREMEN1, PDCD1LG2, CD8A, BATF, ZBTB46, FOXO1, IFNA17, TNFRSF18, GAGE2C, FCGR3A, BRCA2, CD19, CTAG1B, MAPK1, SKAP2, CD2, HLA-B, CD86, IFI44L, GBP1, EGR2, SDHA, TNFSF13B, CCL20, AKT1, IRS1, CD160, STAT5A, KLRF1, FOXP3, CCR5, TLR3, G6PD, LY9, S100A9, TLR7, IFIT2, PTK7, TNFSF4, PTPRCAP, JCHAIN, CDKN2A, CTLA4, FOXM1, FYB1, PMEL, XAGE1B, IRF4, IL1A, MX1, MAD2L1, CRTAM, NCAM1, CCL21, IFITM2, HMBS, ADGRE5, CDK1, IKZF2, PGF, CXCR3, MLANA, NOS2, CD80, CD40, HLA-DRA, BTLA, ABCF1, GAGE12F, ID3, NCF1, ICAM1, GZMH, CD70, ITGB2, CD14, IL2, IL10, KRT7, SLAMF7, TYROBP, MYC, TCF7, MS4A1, IL1B, CCR7, EOMES, CXCL8, HLA-DQB2, GATA3, CA4, IFITM1, CD163, TRIM29, KIR2DL3, HLA-G, PYGL, LILRB1, IL15, CIITA, TNFRSF17, CD1C, IL17F, HLA-DOB, TP63, IL12A, HLA-DOA, GAGE13, IFI6, IGSF6, SNAI2, S100A8, CCL3, CLEC4C, IKZF3, TBP, RIGI, SH2D1B, ITGB1, NOTCH3, NRP1, CD63, CCL18, CCR4, M6PR, TUBB, TBX21, TIGIT, DMBT1, IFNG, ITGAX, GADD45GIP1, ITGB7, TWIST1, TARP, IL2RA, MMP9, AIF1, SIT1, TNFRSF9, HERC6, BCL2L11, MMP2, LAMP1, HLA-DMA, PCLAF, CSF2RB, IL23A, MELK, RB1, CXCL9, IKZF1, IL10RA, PTPRC, LAMP3, PTGS2, TNFRSF14, TNFSF9, CD8B, IKZF4, TLR8, CYBB, CD83, CXCR4, CXCL1, BUB1, B3GAT1, TOP2A, IFI35, CD74, TNFRSF4, TNFSF14, LMNA, IFIT1, HLA-DQA2, BCL2, ITGAM, CD40LG, CD244, BST2, NCR1, TAP1, MAGEA3, IFI27, CEACAM8, ISG20, VEGFA, PTPN11, IL6, ISG15, HLA-C, KLRG1, CXCR5, CD4, HLA-DMB, BRCA1, IFNB1, LCN2, EGR3, CD69, LST1, GAGE2A, MAGEC2, BAGE, SH2D1A, ZAP70, TNFSF10, IL2RB, MAGEA1, CEACAM1, CD209, TNFAIP8, IDO2, CCL22, GRAP2, CD6, CD79A, HLA-DPB1, TFRC, ITGAL, PVR, NTN3, FAS, CX3CR1, GAGE12J, KLRD1, JAML, IRF9, SELL, IL2RG, IRF1, KLRB1, CD47, OAS1, IL7, IL7R, CD274, ID2, FCGR1A, MAGEA4, NKG7, IL3RA, ENTPD1, CD28, HLA-DQA1, AXL, IL13, TDO2, IL18, GUSB, LRP1, CD53, GAGE1, LAPTM5, CD52, TGFB1, FCGR2B, HIF1A, CD276, GZMA, VCAM1, MIF, CTAG2, HGF, CD27, CD44, LCK, CD22, IL21, PIK3CA, CD33, CD1D, LRG1, PSMB9, CCL4, ITGAE, OAS2, EIF2AK2, GAGE2E, CCNB2, CSF1R, MRC1, PTPN7, PRF1, MAPK14, DGAT2, ITGA1, STAT1, IFIH1, NT5E, CCR6, MTOR, SLAMF8, HLA-F, KLF2, TNFSF18, IL22, ITK, ADORA2A, CXCL11, TNF, STAT4, GAGE12I, IGF1R, STAT6, EGFR

Column: Table_1.xlsx-S3-Table-S3_23_Selected_candidate_genes_by_univariate_cox_analysis_for_DFS_in_training_cohort
Genes (23): POLR2A, PTPN7, ITGB1, GZMB, SLAMF7, CD247, TNFSF9, CD209, CXCL10, IL12A, MAGEA1, PECAM1, MS4A1, CD40LG, SAMHD1, IL2RA, IRF4, CD1C, CD80, ICOS, MAGEA12, TYROBP, IRS1

Column: Table_1.xlsx-S5-Table-S5_Differentially_expressed_genes
Genes (173): PCDHA8, DNAJC15, H1-6, RNF157, PNCK, OR10A7, CELA3B, TM4SF5, TSPY3, POTED, OR4K1, RUBCNL, MCMDC2, ABCG8, HOXC9, OR10S1, TEX9, RGS1, MMP10, DDTL, PTPN13, PI15, SLC25A18, CXCL3, MYT1L, BAG2, PPFIA4, AREG, CT45A1, ESX1, BMP15, CCL22, FRMD5, KCNH6, OPRM1, IL24, ACCSL, FHOD3, ELAPOR1, SYP, MYH15, SPATA17, NR4A3, IL33, RNF175, OR1L8, SPDYA, EREG, BMPER, CA10, ANKRD31, NOTO, GAS1, ANO1, SLC6A7, NKX6-3, MRGPRX3, ENTPD3, SEMA5B, SOX1, PCDHGB3, INSL6, OR51Q1, PTPRZ1, RGS8, PDIA2, CSPG5, GDF6, OR10R2, INSYN2B, GPR143, CLEC12A, CXCL2, PGGHG, TBX4, GRAMD1B, MASP1, SDR9C7, TNFSF9, KPRP, USP44, SLC25A21, MYO1H, LY6H, RLN1, KCNMB4, MMP3, MYH11, ASB15, PPP2R2C, COL6A5, RGS7BP, POTEB, CER1, TSPAN2, PCDH12, TM4SF4, CHCT1, HEMGN, SEZ6L2, CD1B, EGF, KCND2, PCDHB16, SLC7A10, TAS1R2, SPTA1, TEX11, A2ML1, EPO, TBX15, CD8B, TMEM202, IRGC, SDHAF3, SPATA31A3, TNFRSF6B, OR10A3, SHROOM2, NKX2-1, CEP15, ATF7, PI16, CSF2, CD207, MS4A6E, LCN15, SLC1A6, MEDAG, OR4F21, KRTAP4-4, FAM25A, NXF3, HIPK4, RBP4, CLDN20, TMEM244, CEACAM8, CHI3L1, KHDRBS3, VWF, ANKRD22, SULT1C2, SHCBP1L, CT83, UNC79, GZMB, SEMA3E, SCN1B, GSTT1, LRRK2, VPREB1, HLA-DQB1, TBX20, HUNK, FCER1A, OR51S1, RCOR2, TDO2, CLDN17, AADACL4, NEUROD6, SCN8A, CD1A, CACNB4, CXCL1, CSPG4, ARRDC5, NLRP14, SRL, ATP6V1B1, DAW1, CCDC183

Column: Table_1.xlsx-S5-Unnamed_8
Genes (611): CFD, ZNF775, CCN6, NTN5, ERICH6, CHCHD10, PDCD1, CFAP91, HOPX, TBC1D3L, DNAI7, IZUMO4, CXCR3, FTH1, KLHL34, USH2A, PDF, MYLK3, CYFIP2, ADM5, GFER, MYH4, DDT, TACSTD2, LRTM3, RXFP1, CPNE7, JOSD2, CFAP20DC, NKAIN4, IKZF3, TFAP2A, XG, SEMA7A, GGT1, RGS19, GRM3, CDH13, C17orf78, FBXL14, SLC25A6, CCDC88B, MTUS2, LRRC55, CRAT, AGBL4, LINGO3, SULT1A3, KCNQ1, NPM3, MMP16, KCNH8, DNAH2, ZNF415, ANKRD35, ITIH2, SULT1C4, FAXC, CYP26B1, RASSF7, ZNF385D, CPS1, DNAH7, ACSS3, CENPX, ZNF843, MAP2, OPRD1, PCDHGB5, SEMA3A, ROBO2, CTF1, HOXA2, GLOD5, AQP7, FBXO40, KLHL32, PSD2, CHRM2, FOXA1, LY6G5C, PDE10A, SKIDA1, MDH1B, LPL, ZNF660, CFAP54, SALL4, NCOR2, IGF2BP1, NRN1, GRHL1, LARGE2, STXBP1, CPE, RDH16, LUZP2, NUTM2A, MIEF2, PRRG3, ABCC11, DYNLT4, ZMYND10, VWA3A, C5orf52, BFSP1, CBR1, RANGRF, ZAP70, ZDHHC11, GLIPR2, DMTN, NRARP, NOXA1, LENG1, CCDC107, WNK3, MGAT2, ERICH6B, CADPS, PCDHGA12, TEX52, C1QB, ANTKMT, ST18, KCNG3, ANGPT1, ZNF883, DHRS4L2, GPR171, SOX11, EID2B, SPMIP6, ODAD4, TCEAL7, MITF, GABRB3, JPH4, TMC8, DBH, GREB1, DZANK1, RAC2, NME3, AKR1C4, CYBRD1, CORIN, TEX14, ZFPM2, CNGB3, PRDX5, SEBOX, CD27, IQUB, CRISPLD1, H2AC21, TLL2, TMC6, AJAP1, FGF12, TSSK6, ANKRD30BL, SPAG17, CAMK1D, LRRC7, NHLRC1, CLVS1, FILIP1, PIRT, ZNF418, GCSAML, TTC23L, RELL2, KCNQ2, ALKBH7, KLHL33, LMOD3, TMEM186, FRMD1, ADAT3, ABCA4, F2RL2, PLEKHF1, CCDC150, GRIK2, UQCC4, C4BPB, SLC35F1, KIF5A, ODAD2, MMP25, ZNF296, NPY4R, CLDN18, SMIM32, KIAA0319, MAP6, PRR7, TDRD9, SLX9, KIAA0408, PDGFRA, MUC20, MFSD6L, COL25A1, SUSD5, TMPRSS2, NDUFB7, ATP5ME, UCN, S100A5, RND2, PNMA8A, ZNF713, HESX1, SLC7A2, SPEF2, LMNTD2, CHST7, LSAMP, NDUFB10, KCNB1, ADGRD1, CA5A, CDKN2D, DCXR, ST8SIA2, RHBDL1, CD7, RTN4R, THOC3, ANO1, DGCR6L, FAM167A, PM20D1, GCM2, ATP5F1D, HRCT1, TMEM171, MUC5AC, EFHC1, SMIM22, SPMIP10, SLC24A2, CCL3, CSRP3, UNC5C, MOV10L1, NUDT14, VASH2, FIGN, GJD3, AVPI1, AVPR1A, XKR9, MROH2A, TSLP, PTHLH, CPNE8, RPP25L, ZNF667, JSRP1, SDF2L1, SLC25A10, AXIN2, MROH9, FRY, CFAP58, SLC46A2, ISG15, HYAL1, GJB7, QRFP, PRRT1B, DLGAP1, TPRN, HLA-DRB1, PIEZO2, TRPM5, CAPN8, ZNF665, MRPL12, DYNC1I1, GNLY, DNAH5, PCDHGB7, PRB2, MND1, MADCAM1, SCN11A, KYNU, TNFRSF18, SRXN1, ZNF677, RASSF10, SCUBE2, USP44, NICOL1, CPLX1, CPT1C, THPO, HLA-DMA, DEGS2, NOX1, PRSS2, FGF14, GPT, CCL5, FGF10, ADAMTS6, RGPD2, SLC5A12, ENTPD3, PIANP, GDNF, EMC6, SLC26A5, FERMT3, FAM50B, KRT7, WDR18, PRDM6, CRIP1, NCF4, PTGES2, FNDC9, TMEM170B, TSPAN10, JAKMIP2, PACRG, ACADS, CHST13, CRHR2, LIMD2, EFR3B, RNF186, CPEB1, CYP2D7, OTOGL, YJU2, COLGALT2, PLCB1, IFITM1, DUSP2, MICOS13, F5, ITGA10, HSBP1L1, CIMAP3, RFLNA, SLC5A4, CCDC158, ACKR2, CFAP251, PKP3, FLRT2, ANO9, ATP6V0C, GRM2, AIP, TCN1, STK31, ASS1, TAS2R42, PRSS27, ZNF829, PLCH2, OLFM4, MSRB1, RIPK4, CDH6, STAC, NINL, PRTG, MZB1, C8orf34, DNAI1, DAPP1, PLIN4, PLAAT4, SYCP2L, CCDC78, CLEC3B, TMEM272, TYROBP, RILP, WDR72, CRB3, SCN2A, CYP2E1, NOX4, KCNH3, M1AP, WEE2, SFN, CDX1, SHROOM2, CORT, ANXA10, LCA5, MS4A2, TBX15, F3, SSNA1, RANBP3L, SPINK1, ATP2B2, KIFC2, IZUMO1, ZNF578, CD74, CYP3A7, TMEM200C, CNBD2, SURF2, LRRC9, DNAJC6, USHBP1, C1QA, DNASE1L2, KCNA3, SPATA6L, SHC4, SCX, KLHL41, NAPRT, NCF1, P2RY11, PGGHG, TYRP1, DHRS4, SNAP25, P2RY8, ZDHHC15, P3H2, PLAAT3, SPATA17, GSTM5, DNAJC5B, PPP1R17, BTN1A1, ZNF524, ZNF396, SERF1B, ZMYND12, SUSD3, ZNHIT2, RPGRIP1, PATE4, TBX18, KRTAP5-1, TMC1, RPUSD1, BOLL, NUDT8, FBXW10, CHRNA7, FMO2, ARL2BP, MAGI2, CLDN11, PYCARD, EFNA2, STX11, PPP1R14D, DRAXIN, ADRA2A, DOK5, SHOX2, PPP1R27, RUNX1T1, LTB, DIPK1B, CFAP43, GDAP1, POC1B-GALNT4, CALHM5, ILDR2, PCDHGB4, NPR3, NPHP1, MRPL23, MT-ATP8, ENDOG, GAS2, GPR158, QPRT, MYRFL, PTPRZ1, FAM89B, C9orf153, TNFSF13, C11orf98, FAM186A, CCDC181, HECW1, OVOL1, ZFPL1, ARHGAP45, GREB1L, AP3B2, LRRIQ3, PRICKLE4, BSN, RFX4, ABCA9, CCDC148, EYA4, SOWAHB, FGF13, RUNDC3B, RPGRIP1L, FHAD1, SREBF1, TMED1, EXOC3L4, H2AC25, SLC33A2, LETM2, RASL11A, CDK15, CBR3, AMELX, RASAL3, C22orf23, MARCHF4, IDUA, RAC3, VWA2, SELENBP1, PNMA2, KCNG2, CCDC122, SHROOM1, VXN, CCDC22, DIO3, PBX1, TNFRSF11A, PROB1, RNF150, TRAPPC6A, DOK2, CFAP161, IGF2BP3, CATSPERT, SMIM36, TST, PCDHB7, GOLGA8N, KLHL31, LGI2, TBC1D10C, UQCRQ, SH2B2, GRIP2, IER5L, HECW2, ZCWPW2, TREX2, PGR, HHIPL2, SAT2, IDH2, LHX6, TSHZ2, NCAM1, SPATA31F1, ZFHX4, ARPC4-TTLL3, ELOVL2, NPIPA5, TECTA, PFKFB1, RGS5, HPS6, ATP6V1G2, ITGB7, ERP27, GADD45G, GLTPD2, BNC2, MYH13, FAM221B, CFAP70, BATF2, NEURL3, AK8, TSPO, CDH8, PER3, IGSF23, UFSP1, CCDC83, S1PR4, GPKOW, NECAB1, TLL1, EIF4EBP3, IFI30, ZNF541, CORO1A, FAM227A, BMPR1B, SCEL, NEK5, MIF, PTGER3, ADCY2, MAB21L4, PWWP2B

Column: Table_1.xlsx-S5-Unnamed_16
Genes (531): NT5DC2, TMEM97, DMXL2, CEP126, NKX2-3, EPHA7, HYCC2, NCOR2, RGL1, CITED2, ITM2A, DTD1, RIMKLB, ZEB2, PDGFD, PIERCE2, BCHE, C1orf115, TNFSF11, KCTD12, TLE4, CPVL, MCM8, LY96, F8, JAG2, ZNF439, MYC, TFEC, CDKN2C, DNASE1L3, HLA-DPA1, NBEA, NCF1, EDIL3, MKI67, KLRD1, ADISSP, FOLR1, RBP2, HLA-DRA, CCR2, PLAAT4, MPP1, FASN, MS4A6A, CHFR, CD1D, SCN3A, IGSF6, HLA-DOB, MCM7, CD1C, OLFML3, FERMT1, PROX1, PF4, SLC16A1, KLB, ZNF304, PCED1B, CPLX1, FAM169A, SCIN, GPSM2, GPR18, GLS2, GNAL, MPP7, GNG2, CLIP4, EPHA3, P2RY10, ADCY7, OXGR1, MS4A2, WNT5B, MR1, SMIM24, ABI3BP, HHIP, PHLPP2, GGTA1, AKR1C1, CD53, HYCC1, RHOH, ADORA2B, STC1, RAI2, DOCK10, MAGEA6, ODC1, ST3GAL5, RAD54B, VSIG4, ANK2, PLCB4, HOPX, COLEC12, RHOB, UBE2QL1, CPA3, IRF4, IL15, ARMCX1, RAD18, SMARCA2, STK17B, GIMAP1, ZNF682, TM4SF1, TTPA, MAGEA12, NETO2, PJA2, HLA-DMB, GLCCI1, MTMR11, P2RY8, NIBAN1, MICA, DCDC2, CFH, SLC52A3, P2RX7, PPP1R9A, EPHB2, TMCC3, MACC1, PRIMA1, SOX12, CD86, ATP6V1C2, COTL1, IFIH1, SERTAD4, SASH3, NR4A1, PIK3CD, VPREB3, CLEC2B, GPCPD1, LMBR1, ALDH1B1, SLC4A2, KAT2B, CHST5, SELENOP, SLC27A4, H2AC6, STON1, CSTA, IL18BP, RBM24, CX3CR1, CHRM3, XRN2, ISL1, MEST, TNFRSF17, A2M, RCC1, DOCK8, TRAF3IP3, TMEM140, DPYD, CD8A, STYK1, TYROBP, ZHX1, MAP3K20, FZD1, FOXN3, HACD4, HPGD, CDCA4, N4BP2L1, RBCK1, FCER1A, C16orf54, AGO2, SOS2, NR2F1, PLPP1, MS4A4A, PSMB9, GSDME, GIMAP2, STRIP2, CLDN2, LTB, MPEG1, PIWIL2, MAN1C1, IQGAP2, CHIC1, RORA, CPED1, BEX3, MBNL3, ODAM, PUS7, TRERF1, RASSF5, HSD17B2, ANKRD13B, MACROD2, NLRC3, TMEM74B, LZTS3, DEFA5, VAMP1, PRKAR2B, CCL19, SNAI2, OCA2, AMPD1, MIPOL1, LGR5, FCMR, RFX6, CCL5, H2AC25, PRRG4, DAPP1, PRKG1, SLC5A6, PARP8, LRP8, FAM110C, FCRL3, SPMIP4, KCNMB4, CGREF1, TMEM200A, SAMD3, LCN15, PRLR, CSF2RB, ARHGEF6, CENPB, DHX33, JAML, PRKD1, CD2, CHP2, GPR171, PIK3AP1, MET, ARHGAP25, CCR7, KLHDC1, LNX1, GZMK, RCBTB2, CAPN6, NPTX2, HMGN5, ALKAL2, CLIC2, CYTIP, FEZ1, IFI16, BTN3A1, CHRDL1, ZNF329, RNF43, MS4A1, ADA2, OLFML1, IRX2, LDLRAD4, TCEAL7, LIFR, PGM5, SULT2B1, LMO4, SLC41A2, CDC25A, SAMSN1, SLC39A10, PSME3, FGL2, POLD2, GATM, NCKAP1L, COL4A5, HSD17B6, BOK, COL4A6, CHST4, SNRPB, PLEKHB1, GALNT6, PAPLN, IGDCC4, CLEC10A, FABP6, LCN2, IL10RA, LIPG, CXCR4, SNX10, DPP4, CYBRD1, ANKRD44, CEP85L, APC, TLR7, C1RL, CDC45, FCGR2B, ERI3, SULT1A1, TOP1MT, ARHGAP9, ZSCAN18, ARSB, EVI2A, ARSL, SERPING1, EPDR1, TRAT1, SPON1, C3, GCNT2, IRS1, SETBP1, CH25H, LARGE2, CD96, GIMAP6, KLHL6, RNF144B, SYNJ1, C1orf21, RBMS3, ZNF350, HPDL, GPR34, PLSCR4, CD19, PCCA, ERVMER34-1, PRKCB, CR1, PTPN22, KLF12, PCBD1, INSM1, TSPYL5, ITGAL, WLS, RNASEL, CNRIP1, CD48, SLAMF8, ABCF2, FOXF2, CPQ, GRAMD1C, ACTR3B, ARHGAP30, UBAP2L, PDGFC, EAF2, VCAM1, MELTF, HLA-DPB1, UBE2E2, SLC25A20, HCLS1, CEMIP, CNTN3, SSBP2, KCNMA1, KRT80, APCDD1, APOBEC3G, GPRIN3, SCGN, TKTL1, HOXB13, ZNF274, NAPEPLD, IFFO2, ANKRD40CL, SCARA5, SLAMF7, NLGN4X, KICS2, GHR, MAFB, BLNK, PDE5A, MRPS26, ZDHHC9, MRPL38, IL16, SLC2A1, SKIC3, LY86, PSMF1, WIPF1, IGFBP2, DAPK1, SPIB, PBX1, ST8SIA4, PFN2, BMP2, HLA-DOA, PTGDR, MYO5A, ABCE1, FZD3, HSPA4L, GZMA, RNASE6, FOXP2, SULT1C2, MYEOV, CES2, SULT1A2, ADAMDEC1, ZNRF3, SLC8A1, TMEM35A, NKD1, GPRC5A, PVRIG, FNBP1, GIMAP8, E2F5, ENPP2, AKR1C3, CDC25B, LRRK2, ATP2C2, C1S, PPM1K, CD52, RTN1, GNG4, ANKEF1, AIM2, DEFA6, NUMB, GAL, GIMAP7, ZNF506, PLXNC1, KIF5C, SCARB1, CARD16, DPEP1, CD69, NCAM1, LIX1L, NECTIN3, TGFBI, HLA-DMA, FOSL1, PTPRN2, ANPEP, CD84, THEMIS, TENT5C, TMEM52, RTP4, ITPR1, GMFG, KLRB1, KYNU, PAX5, EVI2B, PRSS23, INTS6L, HOXD1, MSX2, CENPU, HOXA5, EIF4E3, LAT2, SLC38A6, FAM3B, ELL2, PLEKHH2, AGTR1, IFIT2, CXCL13, HAS3, ESF1, PLK1, FHL1, RGS17, TNFSF13B, ADH1A, CTPS1, MAF, DENND5B, CYSLTR1, TEP1, PDE7B, EFHC2, CCL20, AXIN2, TLR8, RBM43, HDAC9, CCDC69, ANO5, NR3C1, TIAM2, ERRFI1, STAP1, FAM229B, NPL, GDF15, TAGAP, DOCK2, TMEM220, THRB, RCAN2, MS4A8, PDGFRA, FLI1, GSTA1, TIAM1, AKR1B10

Column: Table_1.xlsx-S8-Table-S8_-13_Immune_signatures_gene_sets
Genes (5): CD274, PDCD1LG2, VSIR, NECTIN3, LGALS9

Column: Table_1.xlsx-S8-Unnamed_1
Genes (11): SLAMF1, TNFSF18, CD58, TNFSF8, CD70, TNFSF9, TNFSF4, CD40, TNFSF14, TNFSF15, ICOSLG

Column: Table_1.xlsx-S8-Unnamed_2
Genes (259): IL1R2, CCL13, CXCR1, IL5, IFNAR1, CXCL12, CCL20, TNFAIP8, ILDR2, IL12B, IL7, CXCL1, IFNL1, IFNA16, TGFBR3, TNFSF9, IL5RA, TNFRSF12A, CCL18, TGFBR2, IL17A, TNFRSF14, XCL1, CXCL14, IFNA10, TNFSF18, IFNLR1, TNFSF10, CCR2, BMP10, TNFSF12, CCL4L1, CXCR4, IFNE, TNFRSF9, BMPR1A, IL17C, CCL7, NOCT, CCL2, CCL1, IFNA14, TGFBR1, IL36B, TNFRSF11B, IL6, IL18RAP, BMPER, BMP7, IL38, IL31, TIPE2, TNFRSF10A, IL17RE, BMP8A, IL33R, TNFRSF18, IL4, IL12A, IFNK, TNFSF13, TGFB2, IL11RA, EPO, CCL14, IL1RAPL1, IL37, IFNA13, IL20, IL17D, TNFRSF8, ILDR1, IL20RB, BMP4, CXCR6, CXCL5, CCR10, TNFAIP2, CCL25, CXCL6, IL23A, TGFBRAP1, IL4I1, TGFBI, IL31RA, CCR4, CCR1, TNFRSF10D, TNFRSF21, IL17REL, CCL15, TNFSF4, IFNAR2, IFNA8, TNFSF12-TNFSF13, TNFRSF10C, CCL23, IL25, CXCL16, CSF2, IL4R, IL26, CXCL9, BMP3, IL17RD, TNFRSF13B, IFNA2, IL3, IL7R, ILK, IL15RA, IFNA7, CCR5, TNFRSF1A, CXCL10, CCR7, ILF2, BMP5, IL6ST, TNFSF14, IL36A, IL17RA, TNFSF11, IL1A, CCL28, CXCR3, IL2RA, IFNA1, TNFRSF11A, TIPE1, TNFRSF4, IL18R1, CXCL13, IL9R, BMP2K, CXCR2, IL18, IL10, CCL19, CSF3R, IL17F, IL10RA, CCL3, BMPR1B, CCR3, CCL3L1, BMP8B, TNFRSF1B, CXCL11, XCL2, IFNGR2, CCR8, TNFAIP3, CSF1, IL23R, TNFRSF17, IFNGR1, IL21R, CX3CR1, CCL3L3, ILKAP, IL36G, CCL24, IL6R, IL12RB2, CSF2RB, IL11, IL2RG, CCL11, CCL27, IL13RA1, CCRL2, IFNG, IL10RB, CX3CL1, CXCL3, TNF, IL36RN, CXCL2, ILF3, IL33, CCR9, TGFB1, IL24, IL13, IFNA6, CCL22, TNFRSF6B, IL36R, TGFA, IL22RA2, IL2, IL2RB, IFNA21, IL17RB, IFNB1, IFNL2, CSF2RA, IL17B, IL20RA, CCL21, HACL2, IL1B, CXCL8, CCR6, IL13RA2, IL15, TNFSF15, IFNA17, CCL17, IFNW1, IL12RB1, IL1RN, IL27, TGFB1I1, TNFSF8, TNFSF13B, IFNL3, EPOR, CSF3, CXCR5, IL21, CCL26, TIPE3, IL1RAP, TNFAIP1, TNFAIP6, IL22RA1, IL34, IL9, BMP2, IFNA4, BMP1, TPO, CCL16, BMP15, IL32, CXCL17, TGFB3, IL1RAPL2, TNFRSF13C, BMP6, IL16, IFNA5, IL19, TNFRSF19, IL1R1, BMPR2, IL3RA, CCL4, CCL8, IL22, IL18BP, TNFRSF10B, IL27RA, IL17RC, CCL5, CSF1R, TNFRSF25

Column: Table_1.xlsx-S8-Unnamed_3
Genes (47): TNFRSF25, ICOS, ICOSLG, TNFSF4, TNFSF18, LAIR1, LAG3, CD274, CD28, TNFRSF4, CD200, ADORA2A, CD40LG, TIGIT, CD276, CD200R1, CD86, PDCD1, CD40, TNFSF9, LGALS9, CD48, CD160, IDO1, HAVCR2, BTNL2, TMIGD2, CD44, TNFRSF14, CTLA4, BTLA, VSIR, PDCD1LG2, TNFRSF18, CD244, TNFSF15, KIR3DL1, NRP1, TNFRSF9, IDO2, CD70, VTCN1, TNFRSF8, CD80, TNFSF14, HHLA2, CD27

Column: Table_1.xlsx-S8-Unnamed_5
Genes (20): HLA-A, HLA-DMB, HLA-G, HLA-DQA1, HLA-DQA2, HLA-DRB5, HLA-E, HLA-DRA, HLA-DQB1, HLA-F, HFE, HLA-DQB2, HLA-DOA, HLA-C, HLA-DOB, HLA-DPB1, HLA-DPA1, HLA-DRB1, HLA-DMA, HLA-B

Column: Table_1.xlsx-S8-Unnamed_6
Genes (15): CXCL13, STAT1, CXCL10, IFNG, CD19, CD8B, IL12A, PRF1, IL12B, IRF1, GNLY, GZMB, CXCL9, TBX21, CCL5

Column: Table_1.xlsx-S8-Unnamed_8
Genes (40): CD276, ITGA2, TLR2, TNFRSF12A, IFIT2, PLAT, MMP7, PLA2G2A, PTGES, ICAM1, CXCL10, AIM2, TIRAP, OAS1, MX2, IL33, OAS3, SCARB1, MX1, CD44, ANXA1, IFIT3, LGMN, PLAUR, CD14, PPARG, OAS2, BLNK, IFIT1, BST2, REL, CCND1, IFITM3, CXCL9, HMOX1, IL1RN, ISG15, PLA2G2D, RETNLB, NOX1

Column: Table_1.xlsx-S8-Unnamed_9
Genes (10): TIGIT, HAVCR2, CD244, VSIR, CTLA4, BTLA, CD274, CD160, LAIR1, LAG3

Column: Table_1.xlsx-S8-Unnamed_10
Genes (13): CD2, SLAMF1, CD28, CD226, TNFRSF18, TNFRSF4, TNFRSF8, CD40LG, TNFRSF25, TNFSF14, TNFRSF9, CD27, ICOS

Column: Table_1.xlsx-S8-Unnamed_11
Genes (10): IFIT1, MX2, RSAD2, IFIT3, TNFSF10, MX1, IFIT2, DDX4, ISG20, IRF7
